Paper: PMC9066803 (part 1 of 2)
Source: Rummagene, which extracts columns of genes from supplementary tables. Genes are given as human symbols even where the study used another organism, and not in the table's order.

Column: Table_1.xls-Table_S3-Table_S3_Differentially_expressed_genes_for_subclusters_in_endothelial_cells
Caption: Click here for additional data file
Genes (860): A2M ABCG2 ABI3BP ACE ACKR1 ACTA2 ACTN4 ADAM15 ADAM17 ADAMTS1 ADAMTS12 ADAMTS5 ADAR ADCY4 ADD1 ADGRA2 ADGRF5 ADGRL4 ADIPOR2 ADM ADRB2 AFAP1L2 AFDN AGRN AIDA AIF1L AKAP12 AKAP13 AKR1B1 AKR1C3 ALDH1A2 ALDH1A3 AMOTL2 ANGPTL2 ANKRD12 ANKRD28 ANO6 ANP32A ANXA1 ANXA11 ANXA2 ANXA3 APOD APOL1 APOL3 APOL6 APOLD1 APP AQP1 AQP11 ARF4 ARHGAP17 ARHGAP20 ARHGAP23 ARHGAP31 ARHGEF2 ARL15 ARL2BP ARL6IP1 ARL6IP5 ARPC2 ARPC5 ARPP19 ARRDC2 ASS1 ATF3 ATP1A1 ATP2A2 ATP2A3 ATP2B1 ATP2B4 ATP5F1E ATP6AP1 ATP6V0E1 AZIN1 B4GALT1 BACE2 BAG3 BCAM BCL6 BCL6B BCL9L BCLAF1 BGN BHLHE40 BLCAP BMP4 BMP6 BMX BRD2 BRI3 BSG BST2 BTBD1 C11orf96 C17orf58 C1R C1S C1orf21 C3 C7 C8orf33 CALCRL CALD1 CALM1 CALU CAMK2N1 CAPNS1 CAPZA2 CAV1 CAVIN1 CAVIN3 CBX6 CCDC3 CCDC69 CCDC80 CCDC88A CCL2 CCL21 CCN1 CCN2 CCND1 CCND2 CCNL1 CCNY CD109 CD151 CD164 CD200 CD34 CD46 CD55 CD59 CD74 CD81 CD9 CD93 CDC37 CDC42BPA CDC42EP3 CDH11 CDH13 CDH5 CDKN1A CEBPB CELF2 CEMIP CEMIP2 CFAP36 CFD CFL1 CHIC2 CHMP4B CHMP5 CHRM3 CHST1 CILP CLDN10 CLDN5 CLEC14A CLEC3B CLIC4 CLIC5 CLK1 CMIP CNN2 CNOT12 CNOT6L COCH COL12A1 COL14A1 COL15A1 COL18A1 COL1A1 COL1A2 COL3A1 COL6A1 COL6A2 COL6A3 COL8A1 CORO1C COTL1 COX5A CPNE2 CPXM2 CRIM1 CRIP2 CSNK1A1 CSRNP1 CSRP1 CTNNA1 CTNNAL1 CTSB CTSC CTSH CTSK CTTNBP2NL CX3CL1 CXCL12 CXCL2 CYB561 CYBRD1 CYGB CYP1B1 CYP4X1 CYTL1 CYYR1 DAP DCN DDIT4 DDR2 DDX60 DEPP1 DIPK2B DIXDC1 DKK3 DNAJA1 DNAJB1 DNAJB11 DNAJB12 DNAJB4 DOCK1 DOCK9 DPT DPYSL2 DPYSL3 DST DSTN DUSP5 DYNC1LI2 DYNLL1 EBF1 ECE1 EDN1 EFEMP1 EFNB2 EGR1 EGR3 EHD2 EIF1 EIF2AK2 EIF3I EIF4A2 EIF4A3 ELK3 ELL2 ELN EMP1 EMP2 EMP3 ENO1 ENPP2 ENPP4 EPAS1 EPHA4 EPHB4 EPSTI1 ERMP1 ERRFI1 ESAM ETS2 EXT1 F11R F2R F8 FAM107A FAM120A FAM43A FAM89A FBLIM1 FBLN1 FBLN2 FBLN5 FBN1 FEZ2 FGD5 FGF2 FHL1 FILIP1 FILIP1L FKBP1A FKBP9 FLNA FLNB FLRT2 FLT1 FMNL3 FMO2 FN1 FOS FOSB FOXC1 FRA10AC1 FRYL FSCN1 FSTL1 FURIN FXYD6 FZD6 GABARAPL2 GADD45A GADD45B GALNT15 GALNT2 GAPDH GARRE1 GAS6 GBP1 GBP2 GBP4 GFOD1 GIMAP1 GIMAP4 GIMAP7 GIMAP8 GJA5 GLUD1 GLUL GNAI2 GNAQ GNB1 GNB4 GNG11 GOLIM4 GPRC5B GPX3 GRN GSN GUCY1A1 H3-3A H3-3B HBEGF HDGF HDGFL3 HEG1 HELZ2 HERC6 HEXIM1 HEY1 HIC1 HIP1 HIPK2 HLA-DMA HLA-DMB HLA-DPA1 HLA-DPB1 HLA-DQA2 HLA-DQB1 HLA-DRA HLA-DRB1 HLA-DRB5 HPCAL1 HS3ST1 HSD17B11 HSD17B12 HSP90AA1 HSP90AB1 HSPA1A HSPA1B HSPA8 HSPB1 HSPB6 HSPD1 HSPE1 HSPG2 HSPH1 HTRA1 HYAL2 ICAM2 ID1 ID2 ID3 IER2 IER3 IER5 IFI16 IFI27 IFI44 IFI44L IFI6 IFIH1 IFIT1 IFIT2 IFIT3 IFIT5 IFITM1 IFITM3 IFRD1 IGF1 IGF2 IGFBP3 IGFBP5 IGFBP6 IGFBP7 IL1R1 IL32 IL33 IL6ST INHBB INPP1 INSR IQGAP1 IRF1 IRF6 IRX3 ISG15 ISLR ISYNA1 ITGA2 ITGA5 ITGA6 ITGB1 ITGB4 ITPR1 ITPR2 ITPRID2 ITPRIP ITSN2 JADE1 JAG1 JAG2 JAM2 JCAD JUN JUNB JUND KANK2 KCNN3 KCTD12 KDR KIAA1671 KLF2 KLF4 KLF6 LAMB1 LAMP1 LAMP2 LAP3 LAPTM4A LDHA LENG8 LEPR LEPROTL1 LGALS1 LGALS3BP LGALS9 LIFR LIMA1 LIMCH1 LIMS1 LITAF LMCD1 LMNA LMO2 LPCAT2 LPL LRATD1 LRP1 LRP10 LRP6 LRRC32 LRRC8A LRRC8C LRRFIP1 LTBP1 LTBP3 LTBP4 LUM LY6E MAF MAFB MAFF MAGT1 MALL MANSC1 MAP1B MAP1LC3B MAP3K1 MAP4 MAP7D1 MAPK14 MAPK3 MAST4 MCAM MCL1 MCTP1 MDK MECOM MEDAG MEF2A MET MFAP4 MGAT1 MGLL MGP MGST1 MGST2 MIB1 MIDN MKNK2 MME MMP2 MMP21 MMRN1 MMRN2 MPZL2 MRPL33 MRPL41 MRTFB MSI2 MSN MSRB3 MT-CO1 MT-CO2 MT-CO3 MT-ND3 MT1E MT1X MT2A MTUS1 MX1 MX2 MXRA7 MYADM MYC MYH10 MYH9 MYL12B MYL6 MYL9 MYLK MYO10 MYO1C MYO5C MYOF NAMPT NAPA NAV1 NCKAP1 NCOA3 NDFIP1 NDRG1 NEDD9 NES NET1 NEURL1B NFIX NFKBIA NFKBIZ NHERF2 NHSL2 NIBAN1 NIBAN2 NOS3 NOTCH4 NPDC1 NPTN NR2F1 NR4A1 NR4A2 NTN1 NTRK2 NUDT4 NUTF2 NYNRIN OAS1 OAS2 OAS3 OAT OCIAD2 OLFML3 OMD ORAI1 PALLD PAPSS1 PARP14 PARP9 PCDH1 PCDH15 PCDH17 PCGF2 PCSK5 PDCD4 PDE2A PDGFD PDGFRA PDK4 PDLIM5 PDLIM7 PECAM1 PFN1 PGRMC2 PHACTR2 PHF1 PHLDB1 PIK3C2B PIK3R3 PIP5K1C PITPNB PKD2 PKIG PKN3 PLA2G2A PLAC9 PLCB4 PLCG2 PLCXD3 PLEC PLEKHG1 PLEKHO2 PLIN2 PLK2 PLLP PLP2 PLPP1 PLPP3 PLS3 PLSCR1 PLTP PLVAP PLXNA2 PMEPA1 PML PNP PNRC1 POSTN PPA1 PPP1R15A PPP3CA PRELP PRRX1 PRSS23 PRXL2A PSIP1 PTEN PTGDS PTGIS PTGS2 PTK2 PTMA PTMS PTN PTPN13 PTPN14 PTPRB PTPRG PTPRM PTTG1IP RAB2A RAC1 RAI14 RALB RAMP2 RAPGEF1 RARRES1 RBM3 RBP7 RBPMS RFLNB RGCC RGS2 RGS21 RHOB RHOC RHOQ RIGI RNASE1 RNASE11 RNASE12 RND3 RNF11 RNF213 ROBO4 RPL24 RPL26 RPL5 RPS15A RPS6KA2 RRAS RSAD2 RSRP1 RTL8C RTN4 S100A10 S100A11 S100A16 S100A4 S100A6 S1PR1 SAMD9 SAMD9L SAMHD1 SAT1 SAV1 SDC3 SDCBP SEC11C SEC14L1 SELENON SELENOW SEMA3G SEMA6A SEPTIN9 SERPINE1 SERPINE2 SERPINF1 SERPING1 SERTAD1 SET SGK1 SH3BGRL3 SH3BP4 SH3PXD2A SHE SHFL SHISA5 SKI SKIL SLC12A2 SLC22A23 SLC25A25 SLC25A36 SLC29A1 SLC2A3 SLC38A2 SLC44A1 SLC48A1 SLCO2A1 SLFN5 SLIT2 SMAD7 SMOC1 SMTN SNRK SNRPF SOCS3 SOD2 SOD3 SORBS1 SORBS2 SOX13 SOX17 SOX18 SP100 SP110 SPATS2L SPINT2 SPTAN1 SPTLC2 SQSTM1 SRGN SRP14 SRSF2 SRSF3 SRSF7 SSPN STAT1 STC1 STING1 STK24 STMN1 STOM SULF1 SULF2 SUN2 SWAP70 SYNGR2 SYNJ2 SYNM SYNPO SYT11 TAGLN TAGLN2 TAP1 TBCB TBL1X TCF4 TCF7L1 TCF7L2 TEK TES TGFBR2 TGM2 TGOLN2 THBD THBS1 THSD4 THSD7A TIE1 TIMP1 TIMP2 TIMP3 TINAGL1 TIPARP TLL1 TM4SF1 TM4SF18 TM7SF3 TMBIM1 TMED10 TMED9 TMEM120A TMEM178A TMEM184B TMEM43 TMEM50A TMEM70 TMOD3 TMSB10 TMX4 TNFRSF10D TNFRSF1B TNFSF10 TNS1 TOX4 TP53I11 TPM1 TPM4 TPP1 TRA2B TRIB1 TRIM22 TRIM69 TSC22D1 TSC22D2 TSPAN2 TSPO TUBA1A TXNIP UACA UBB UBE2L6 UBE2S UHMK1 UTRN VASH1 VAT1 VCAM1 VCL VEGFC VGLL4 VIM VMP1 VWF WARS1 WASF2 WFS1 WLS WNK1 WWC3 XAF1 XRN2 YBX3 YWHAH ZC3HAV1 ZEB1 ZFHX4 ZFP36 ZFYVE21 ZYX

Column: Table_1.xls-Table_S3-Unnamed_7
Caption: Click here for additional data file
Genes (848): A2M ABCG2 ABI3BP ACE ACKR1 ACTA2 ACTN4 ADAM15 ADAM17 ADAMTS1 ADAR ADCY4 ADD1 ADGRA2 ADGRF5 ADGRL4 ADIPOR2 ADM ADRB2 AFAP1L2 AFDN AGRN AIDA AIF1L AKAP12 AKAP13 AKR1B1 AKR1C3 ALDH1A2 ALDH1A3 AMOTL2 ANGPTL2 ANKRD12 ANKRD28 ANO6 ANP32A ANXA1 ANXA2 ANXA3 APOD APOL1 APOL3 APOL6 APOLD1 APP AQP1 ARF4 ARHGAP17 ARHGAP20 ARHGAP23 ARHGAP31 ARHGEF2 ARL15 ARL2BP ARL6IP1 ARL6IP5 ARPC2 ARPC5 ARPP19 ARRDC2 ASS1 ATF3 ATP1A1 ATP2A2 ATP2A3 ATP2B1 ATP2B4 ATP5F1E ATP6AP1 ATP6V0E1 AZIN1 B4GALT1 BACE2 BAG3 BCAM BCL6 BCL6B BCL9L BCLAF1 BGN BHLHE40 BLCAP BMP4 BMP6 BMX BRD2 BRI3 BSG BST2 BTBD1 C11orf96 C17orf58 C1R C1S C1orf21 C3 C7 C8orf33 CALCRL CALD1 CALM1 CALU CAMK2N1 CAPNS1 CAPZA2 CAV1 CAVIN1 CAVIN3 CBX6 CCDC3 CCDC69 CCDC80 CCDC88A CCL2 CCN1 CCN2 CCND1 CCND2 CCNL1 CCNY CD109 CD151 CD164 CD200 CD34 CD46 CD55 CD59 CD74 CD81 CD9 CD93 CDC37 CDC42BPA CDC42EP3 CDH11 CDH13 CDH5 CDKN1A CEBPB CELF2 CEMIP CEMIP2 CFAP36 CFD CFL1 CHIC2 CHMP4B CHMP5 CHRM3 CHST1 CILP CLDN10 CLDN5 CLEC14A CLEC3B CLIC4 CLIC5 CLK1 CMIP CNN2 CNOT12 CNOT6L COCH COL12A1 COL14A1 COL15A1 COL18A1 COL1A1 COL1A2 COL3A1 COL6A1 COL6A2 COL6A3 COL8A1 CORO1C COTL1 COX5A CPNE2 CPXM2 CRIM1 CRIP2 CSNK1A1 CSRNP1 CSRP1 CTNNA1 CTNNAL1 CTSB CTSC CTSH CTSK CTTNBP2NL CX3CL1 CXCL12 CXCL2 CYB561 CYBRD1 CYGB CYP1B1 CYP4X1 CYTL1 CYYR1 DAP DCN DDIT4 DDR2 DDX60 DEPP1 DIPK2B DIXDC1 DKK3 DNAJA1 DNAJB1 DNAJB4 DOCK1 DOCK9 DPT DPYSL2 DPYSL3 DST DSTN DUSP5 DYNC1LI2 DYNLL1 EBF1 ECE1 EDN1 EFEMP1 EFNB2 EGR1 EGR3 EHD2 EIF1 EIF2AK2 EIF3I EIF4A2 EIF4A3 ELK3 ELL2 ELN EMP1 EMP2 EMP3 ENO1 ENPP2 ENPP4 EPAS1 EPHA4 EPHB4 EPSTI1 ERMP1 ERRFI1 ESAM ETS2 EXT1 F11R F2R F8 FAM107A FAM120A FAM43A FAM89A FBLIM1 FBLN1 FBLN2 FBLN5 FBN1 FEZ2 FGD5 FGF2 FHL1 FILIP1 FILIP1L FKBP1A FKBP9 FLNA FLNB FLRT2 FLT1 FMNL3 FMO2 FN1 FOS FOSB FOXC1 FRA10AC1 FRYL FSCN1 FSTL1 FURIN FXYD6 FZD6 GABARAPL2 GADD45A GADD45B GALNT15 GALNT2 GAPDH GARRE1 GAS6 GBP1 GBP2 GBP4 GFOD1 GIMAP1 GIMAP4 GIMAP7 GIMAP8 GJA5 GLUD1 GLUL GNAI2 GNAQ GNB1 GNB4 GNG11 GOLIM4 GPRC5B GPX3 GRN GSN GUCY1A1 H3-3A H3-3B HBEGF HDGF HDGFL3 HEG1 HELZ2 HERC6 HEXIM1 HEY1 HIC1 HIP1 HIPK2 HLA-DMA HLA-DMB HLA-DPA1 HLA-DPB1 HLA-DQA2 HLA-DQB1 HLA-DRA HLA-DRB1 HLA-DRB5 HPCAL1 HS3ST1 HSD17B11 HSD17B12 HSP90AA1 HSP90AB1 HSPA1A HSPA1B HSPA8 HSPB1 HSPB6 HSPD1 HSPE1 HSPG2 HSPH1 HTRA1 HYAL2 ICAM2 ID1 ID2 ID3 IER2 IER3 IER5 IFI16 IFI27 IFI44 IFI44L IFI6 IFIH1 IFIT1 IFIT2 IFIT3 IFIT5 IFITM1 IFITM3 IFRD1 IGF1 IGF2 IGFBP3 IGFBP5 IGFBP6 IGFBP7 IL1R1 IL32 IL33 IL6ST INHBB INPP1 INSR IQGAP1 IRF1 IRF6 IRX3 ISG15 ISLR ISYNA1 ITGA2 ITGA5 ITGA6 ITGB1 ITGB4 ITPR1 ITPR2 ITPRID2 ITPRIP ITSN2 JADE1 JAG1 JAG2 JAM2 JCAD JUN JUNB JUND KANK2 KCNN3 KCTD12 KDR KIAA1671 KLF2 KLF4 KLF6 LAMB1 LAMP1 LAMP2 LAP3 LAPTM4A LDHA LENG8 LEPR LEPROTL1 LGALS1 LGALS3BP LGALS9 LIFR LIMA1 LIMCH1 LIMS1 LITAF LMCD1 LMNA LMO2 LPCAT2 LPL LRATD1 LRP1 LRP10 LRP6 LRRC32 LRRC8A LRRC8C LRRFIP1 LTBP1 LTBP3 LTBP4 LUM LY6E MAF MAFB MAFF MAGT1 MALL MANSC1 MAP1B MAP1LC3B MAP3K1 MAP4 MAP7D1 MAPK14 MAPK3 MAST4 MCAM MCL1 MCTP1 MDK MECOM MEDAG MEF2A MET MFAP4 MGAT1 MGLL MGP MGST1 MGST2 MIB1 MIDN MKNK2 MME MMP2 MMRN1 MMRN2 MPZL2 MRPL33 MRPL41 MRTFB MSI2 MSN MSRB3 MT-CO1 MT-CO2 MT-CO3 MT-ND3 MT1E MT1X MT2A MTUS1 MX1 MX2 MXRA7 MYADM MYC MYH10 MYH9 MYL12B MYL6 MYL9 MYLK MYO10 MYO1C MYO5C MYOF NAMPT NAPA NAV1 NCKAP1 NCOA3 NDFIP1 NDRG1 NEDD9 NES NET1 NEURL1B NFIX NFKBIA NFKBIZ NHERF2 NHSL2 NIBAN1 NIBAN2 NOS3 NOTCH4 NPDC1 NPTN NR2F1 NR4A1 NR4A2 NTN1 NTRK2 NUDT4 NUTF2 NYNRIN OAS1 OAS2 OAS3 OAT OCIAD2 OLFML3 OMD ORAI1 PALLD PAPSS1 PARP14 PARP9 PCDH1 PCDH15 PCDH17 PCGF2 PCSK5 PDCD4 PDE2A PDGFD PDGFRA PDK4 PDLIM5 PDLIM7 PECAM1 PFN1 PGRMC2 PHACTR2 PHF1 PHLDB1 PIK3C2B PIK3R3 PIP5K1C PITPNB PKD2 PKIG PKN3 PLA2G2A PLAC9 PLCB4 PLCG2 PLCXD3 PLEC PLEKHG1 PLEKHO2 PLIN2 PLK2 PLLP PLP2 PLPP1 PLPP3 PLS3 PLSCR1 PLTP PLVAP PLXNA2 PMEPA1 PML PNP PNRC1 POSTN PPA1 PPP1R15A PPP3CA PRELP PRRX1 PRSS23 PRXL2A PSIP1 PTEN PTGDS PTGIS PTGS2 PTK2 PTMA PTMS PTN PTPN14 PTPRB PTPRG PTPRM PTTG1IP RAB2A RAC1 RAI14 RALB RAMP2 RAPGEF1 RARRES1 RBM3 RBP7 RBPMS RFLNB RGCC RGS2 RHOB RHOC RHOQ RIGI RNASE1 RND3 RNF11 RNF213 ROBO4 RPL24 RPL26 RPL5 RPS15A RPS6KA2 RRAS RSAD2 RSRP1 RTL8C RTN4 S100A10 S100A11 S100A16 S100A4 S100A6 S1PR1 SAMD9 SAMD9L SAMHD1 SAT1 SAV1 SDC3 SDCBP SEC11C SEC14L1 SELENON SELENOW SEMA3G SEMA6A SEPTIN9 SERPINE1 SERPINE2 SERPINF1 SERPING1 SERTAD1 SET SGK1 SH3BGRL3 SH3BP4 SH3PXD2A SHE SHFL SHISA5 SKI SKIL SLC12A2 SLC22A23 SLC25A25 SLC25A36 SLC29A1 SLC2A3 SLC38A2 SLC44A1 SLC48A1 SLCO2A1 SLFN5 SLIT2 SMAD7 SMOC1 SMTN SNRK SNRPF SOCS3 SOD2 SOD3 SORBS1 SORBS2 SOX13 SOX17 SOX18 SP100 SP110 SPATS2L SPINT2 SPTAN1 SPTLC2 SQSTM1 SRGN SRP14 SRSF2 SRSF3 SRSF7 SSPN STAT1 STC1 STING1 STK24 STMN1 STOM SULF1 SULF2 SUN2 SWAP70 SYNGR2 SYNJ2 SYNM SYNPO SYT11 TAGLN TAGLN2 TAP1 TBCB TBL1X TCF4 TCF7L1 TCF7L2 TEK TES TGFBR2 TGM2 TGOLN2 THBD THBS1 THSD4 THSD7A TIE1 TIMP1 TIMP2 TIMP3 TINAGL1 TIPARP TLL1 TM4SF1 TM4SF18 TM7SF3 TMBIM1 TMED10 TMED9 TMEM120A TMEM178A TMEM184B TMEM43 TMEM50A TMEM70 TMOD3 TMSB10 TMX4 TNFRSF10D TNFRSF1B TNFSF10 TNS1 TOX4 TP53I11 TPM1 TPM4 TPP1 TRA2B TRIB1 TRIM22 TRIM69 TSC22D1 TSC22D2 TSPAN2 TSPO TUBA1A TXNIP UACA UBB UBE2L6 UBE2S UHMK1 UTRN VASH1 VAT1 VCAM1 VCL VEGFC VGLL4 VIM VMP1 VWF WARS1 WASF2 WFS1 WLS WNK1 WWC3 XAF1 XRN2 YBX3 YWHAH ZC3HAV1 ZEB1 ZFHX4 ZFP36 ZFYVE21 ZYX

Column: Table_1.xls-Table_S4-Table_S4_Differentially_expressed_genes_for_subclusters_in_fibroblasts_and_smooth_muscle_cells
Caption: Click here for additional data file
Genes (1686): A2M A4GALT ABCA6 ABCA8 ABCA9 ABCC9 ABCG2 ABHD2 ABI3BP ABL2 ABLIM1 ACAN ACKR3 ACO1 ACSL5 ACTA2 ACTB ACTG2 ACTN1 ACTN4 ACTR1A ACTR2 ACTR3 ADA ADAM10 ADAM17 ADAM9 ADAMTS1 ADAMTS2 ADAMTS4 ADAMTS5 ADAMTSL4 ADAR ADCY3 ADCY5 ADD3 ADGRA2 ADGRD1 ADGRE5 ADGRF5 ADGRG6 ADGRL4 ADH1B ADH1C ADI1 ADIRF ADM ADRA2A AEBP1 AHNAK AHNAK2 AHR AKAP1 AKAP12 AKAP13 AKR1C1 AKR1C2 AKT3 ALDH1A1 ALDH1A2 ALDH1A3 ALG13 AMOTL1 AMOTL2 ANAPC16 ANGPT1 ANGPT2 ANGPT4 ANGPTL2 ANK2 ANKH ANO1 ANP32B ANTXR1 ANXA1 ANXA11 ANXA13 ANXA2 ANXA4 ANXA5 ANXA7 AOC3 AOX1 AP1S2 AP2A2 AP3S1 APOC1 APOD APOE APOL1 APOL2 APOL3 APOL6 APOLD1 APP AQP1 AQP11 ARHGAP1 ARHGAP21 ARHGAP26 ARHGAP28 ARHGAP29 ARHGAP31 ARHGDIB ARHGEF3 ARHGEF7 ARID5B ARL4A ARL4C ARL6IP1 ARL6IP5 ARPC2 ASAP1 ASPN ASS1 ASXL2 ATF3 ATF4 ATL2 ATN1 ATP1A2 ATP1B2 ATP2B1 ATP2B4 ATP5F1B ATP5F1E ATP5MC2 ATP5ME ATP5MK ATP5PF ATP6V0D1 AXL B2M B4GALT1 B4GALT5 BAG3 BASP1 BAZ1A BAZ2B BCAM BCAP31 BCL6B BCL7B BGN BHLHE40 BHLHE41 BICC1 BIRC3 BMP4 BMP5 BMPER BMPR2 BMX BNC2 BRD2 BRK1 BST2 BTF3 BTG1 BTG2 BTN3A1 BTN3A2 C11orf96 C12orf57 C14orf132 C17orf58 C19orf12 C1QL3 C1QL4 C1QTNF1 C1QTNF12 C1R C1S C21orf91 C3 C5orf15 C5orf24 C6orf62 C7 CA3 CA5B CAB39L CALCOCO2 CALCRL CALD1 CALM2 CALM3 CALR CALU CAMK2G CAMK2N1 CAMTA1 CAP1 CAP2 CAPG CAPN2 CAPN6 CAPNS1 CAPZA2 CAPZB CASC3 CASP4 CASQ2 CAV1 CAV2 CAVIN1 CAVIN2 CAVIN3 CBX6 CBX7 CCDC107 CCDC3 CCDC50 CCDC68 CCDC71L CCDC80 CCL14 CCL19 CCL2 CCL21 CCL4 CCL5 CCN1 CCN2 CCN5 CCND1 CCNL1 CCNT1 CCNY CCPG1 CD109 CD151 CD200 CD248 CD276 CD302 CD34 CD40 CD44 CD47 CD52 CD55 CD59 CD63 CD69 CD74 CD82 CD9 CD93 CD99 CDC42EP3 CDC42EP4 CDH11 CDH5 CDK11B CDKN1A CDO1 CDS2 CEBPB CEBPD CELF2 CEMIP2 CEP68 CERT1 CFD CFH CFLAR CGNL1 CHCHD10 CHD1 CHI3L2 CHIC2 CHMP3 CHMP4B CHMP5 CHORDC1 CHRDL1 CHRM3 CHST1 CHST15 CILP CILP2 CIRBP CKB CKLF CLDN10 CLEC14A CLEC3B CLIC1 CLIC2 CLIC4 CLMN CLMP CLSTN2 CLSTN3 CLU CMIP CMKLR1 CNDP2 CNN1 CNN3 CNPPD1 CNTN4 COL12A1 COL14A1 COL15A1 COL18A1 COL1A1 COL1A2 COL3A1 COL4A1 COL4A2 COL4A5 COL4A6 COL5A1 COL5A2 COL6A1 COL6A2 COL6A3 COL8A1 COLEC12 COLGALT2 COMP CORO1C COX20 COX5B COX6A1 COX6C COX7A1 COX7A2 COX7C COX8A COXFA4 CPAMD8 CPD CPE CPED1 CPM CPQ CPVL CPXM2 CRABP2 CREB5 CRIM1 CRIP2 CRISPLD2 CRLF1 CRTC3 CRYAB CS CSDC2 CSDE1 CSF1 CSGALNACT1 CSRNP1 CSRP1 CSRP2 CST3 CSTB CTHRC1 CTNNAL1 CTSC CTSH CTSK CTSS CX3CL1 CXCL10 CXCL11 CXCL12 CXCL14 CXCL16 CXCL2 CXCL9 CXCR4 CXXC5 CYB5R3 CYBRD1 CYCS CYGB CYLD CYP1B1 CYP2E1 CYP4B1 CYTL1 CYYR1 DAAM1 DAB2 DACT3 DBI DBN1 DCN DDIT4 DDR2 DDX17 DDX21 DDX3X DDX3Y DDX5 DDX51 DECR1 DEFB1 DENND5A DES DHRS3 DHRS7 DHX36 DIAPH1 DIO2 DKK3 DLC1 DLL1 DMD DMPK DMTN DNAJA1 DNAJA4 DNAJB1 DNAJB11 DNAJB12 DNAJB9 DNM1 DOCK4 DPT DPYSL3 DRAM1 DRAP1 DSE DST DSTN DTX3 DTX3L DUSP3 DUSP5 DUSP6 DYNC1LI2 DYNLT1 ECE1 ECHS1 ECM1 ECM2 ECRG4 EDIL3 EDNRA EEA1 EEF1B2 EEF2 EFEMP1 EFHD1 EFNA1 EFNB2 EGFL7 EGFLAM EGFR EGR1 EGR2 EHD2 EHD4 EIF1 EIF2AK2 EIF3B EIF3H EIF4A1 EIF4A3 EIF4B EIF5 EIF5A EIF5AL1 EIF5B ELK3 ELL2 ELN ELOC EMCN EMP1 EMP2 EMP3 ENAH ENDOD1 ENG ENPP1 ENTPD1 EPAS1 EPB41L1 EPB41L2 EPDR1 EPHA3 EPHX1 EPN2 EPS8 EPSTI1 ERAP1 ERAP2 ERG ERMP1 ERO1A ERRFI1 ESAM ETS1 ETS2 EWSR1 EYA1 EYA4 EZR F2R F2RL2 F3 FADS1 FADS2 FAM107A FAM107B FAM114A1 FAM180B FAM3C FAM43A FAM53C FAP FAS FAU FBLIM1 FBLN1 FBLN2 FBLN5 FBN1 FBXO32 FCGRT FDFT1 FEZ1 FGF10 FGF7 FGFR1 FGL2 FHL1 FHL2 FIBIN FIBP FILIP1 FILIP1L FKBP1A FKBP4 FKBP5 FKBP9 FLNA FLNB FLOT1 FLRT2 FLT1 FLT4 FMO2 FMOD FN1 FNIP2 FOSB FOXC1 FOXC2 FOXD1 FOXO1 FOXP1 FOXP4 FRMD6 FRY FRZB FST FSTL1 FSTL3 FTH1 FUS FXYD1 FXYD5 FXYD6 FYB1 FYN FZD1 FZD4 FZD6 FZD7 G0S2 G6PC3 GABARAPL1 GADD45A GADD45B GADD45G GALNT1 GALNT15 GALNT16 GAPDH GARRE1 GAS6 GAS7 GASK1B GBP1 GBP2 GBP3 GBP4 GCH1 GDF10 GEM GFPT2 GFRA1 GGT5 GIMAP4 GIMAP7 GIMAP8 GLG1 GLIPR2 GLIS2 GLUL GNAI2 GNAS GNG11 GNG12 GNG5 GNL3 GOLIM4 GPC3 GPC4 GPI GPM6A GPM6B GPNMB GPRC5A GPRC5C GPX3 GPX4 GRINA GSN GUCY1A1 GUCY1B1 GUK1 GXYLT2 H2AZ1 HAS2 HBA1 HBA2 HBB HBP1 HCFC1R1 HCLS1 HDGF HEBP2 HEG1 HERPUD1 HES1 HEXIM1 HEY1 HEYL HIF1A HINT1 HIP1 HIPK2 HLA-A HLA-B HLA-C HLA-DMA HLA-DMB HLA-DOA HLA-DPA1 HLA-DPB1 HLA-DRA HLA-DRB1 HLA-DRB5 HLA-E HLA-F HMBOX1 HMGCS1 HMGN1 HNRNPA1 HNRNPA2B1 HNRNPC HNRNPF HNRNPH1 HPCAL1 HS3ST1 HSD11B1 HSP90AA1 HSP90AB1 HSP90B1 HSPA13 HSPA1A HSPA1B HSPA2 HSPA5 HSPA6 HSPA8 HSPB1 HSPB6 HSPB7 HSPB8 HSPD1 HSPE1 HSPG2 HSPH1 HTRA1 HYAL2 HYCC1 HYOU1 ICAM1 ID1 ID2 ID4 IER2 IER3 IER5 IFI16 IFI27 IFI44L IFI6 IFIH1 IFIT3 IFITM1 IFITM2 IFITM3 IGF1 IGF2 IGFBP2 IGFBP3 IGFBP4 IGFBP5 IGFBP6 IGFBP7 IL11RA IL15RA IL17D IL17RD IL18BP IL1R1 IL32 IL33 IL6 IL6ST ILF2 ILK ING1 INHBA INMT INO80C INPP1 INPP5A INSIG1 IPO7 IQGAP1 IRAG1 IRF1 IRS2 ISG20 ISLR ITGA1 ITGA2 ITGA6 ITGA7 ITGA8 ITGA9 ITGB1 ITGB5 ITGBL1 ITM2A ITM2B ITM2C ITPRID2 ITPRIPL2 ITSN1 ITSN2 JAG1 JAM2 JAM3 JCAD JUN JUNB JUND KANK2 KBTBD2 KCNA5 KCNAB1 KCNE4 KCNMA1 KCNMB1 KCNN3 KCTD12 KDELR2 KDM6B KDR KDSR KHDRBS3 KIF13A KIF1C KLF10 KLF2 KLF4 KLF5 KLF6 KLF9 KLRD1 KTN1 LAMA2 LAMA5 LAMB1 LAMB2 LAMC1 LAMP1 LAP3 LAPTM4B LBH LCP1 LDB2 LDB3 LDHA LDHB LDLR LDOC1 LEPR LGALS3 LGALS3BP LGI4 LHFPL2 LHFPL6 LIMA1 LIMCH1 LITAF LMNA LMO2 LMO4 LMOD1 LONRF1 LOX LOXL1 LPAR1 LPAR6 LPP LRATD1 LRCH1 LRP1 LRP11 LRP12 LRP5 LRRC17 LRRC59 LRRFIP1 LRRFIP2 LRRN4CL LSP1 LTBP1 LTBP2 LTBP3 LTBP4 LUM LY6E LYST MAF MAF1 MAFB MAFF MAN1A1 MANF MAOA MAP1A MAP1B MAP1LC3B MAP3K1 MAP3K20 MAP3K3 MAP3K5 MAP4 MAP7D3 MAPRE1 MAPRE2 MARCKS MARCKSL1 MAT2A MATN2 MCAM MCL1 MDFIC MDK MEDAG MEF2C MEF2D MEOX2 METRNL MFAP4 MFAP5 MFGE8 MGAT1 MGLL MGP MGST1 MGST2 MGST3 MIDEAS MIDN MINDY2 MITF MME MMP19 MMP2 MMP21 MMP23B MMRN1 MMRN2 MPDZ MPZL1 MR1 MRPL18 MRPL32 MRPL33 MRTFB MSC MSI2 MSN MSRB3 MSX1 MT-ATP6 MT-CO1 MT-CO2 MT-CO3 MT-CYB MT-ND1 MT-ND2 MT-ND3 MT-ND4 MT-ND4L MT-ND5 MT1A MT1E MT1G MT1M MT1X MT2A MTHFD2 MTURN MTUS1 MVP MX1 MX2 MXI1 MXRA5 MXRA7 MYC MYCT1 MYH11 MYH9 MYL12A MYL12B MYL6 MYL9 MYLK MYLK2 MYO10 MYO1C MYOC MYOCD MYOM1 NABP1 NACA NAMPT NAP1L1 NASP NAV1 NBL1 NBN NCOA7 NCOR2 NDRG1 NDRG2 NDUFA1 NDUFB10 NDUFB2 NECTIN2 NEDD9 NEGR1 NET1 NEU1 NEURL1B NEXN NFASC NFATC2 NFE2L2 NFIX NFKB1 NFKB2 NFKBIA NFYB NGFR NHERF2 NIBAN1 NID1 NINJ1 NNMT NOP58 NOSTRIN NOTCH3 NOTCH4 NPDC1 NPM1 NPNT NPR3 NPTN NR1D1 NR2F2 NR3C1 NR4A1 NR4A2 NREP NRGN NRIP1 NRN1 NRP1 NRP2 NT5E NTN4 NTRK3 NUAK1 NUB1 NUCLEOLIN NUDT4 NUFIP2 NUTF2 OAF OAS3 ODF2L OGN OLFML2A OLFML2B OLR1 OMD OPTN OSER1 OSMR OSR2 OSTN PABPC1 PACSIN2 PALLD PALM PALMD PAM PAPPA PAPSS2 PARM1 PARP14 PARP9 PATL1 PAWR PBXIP1 PCDH18 PCOLCE PCOLCE2 PCSK5 PDCD4 PDE2A PDE3A PDE5A PDGFRA PDGFRB PDGFRL PDIA6 PDK4 PDLIM1 PDLIM3 PDLIM5 PDLIM7 PDZRN4 PECAM1 PENK PER2 PERP PFDN5 PFN1 PGF PGM5 PGRMC1 PHC2 PHLDA1 PHLDB2 PHPT1 PI16 PICALM PID1 PIK3C2A PIK3R1 PIK3R3 PIM1 PIP4K2A PJA2 PKM PKP4 PLA1A PLA2G2A PLAAT4 PLAC9 PLAT PLAUR PLBD2 PLCB4 PLCXD3 PLEKHH2 PLLP PLN PLOD2 PLP2 PLPP1 PLPP3 PLS3 PLSCR1 PLSCR4 PLTP PLVAP PLXDC1 PLXDC2 PLXNC1 PLXND1 PMEPA1 PML PMP22 PNMA1 PNPLA2 PNRC1 PODN PODXL POLR3G POMP POSTN PPA1 PPDPF PPFIBP1 PPIA PPIC PPIF PPM1L PPP1CB PPP1R12A PPP1R12B PPP1R12C PPP1R14A PPP1R15A PPP1R15B PPP1R18 PPP1R3C PPP2R5A PPP2R5C PPP2R5E PPRC1 PRCP PRELP PREX2 PRKCH PRKG1 PRNP PROCR PRPF38B PRRC2C PRSS23 PSAP PSMA3 PSMA4 PSMB2 PSMB3 PSMB9 PSMD4 PSME1 PSME2 PTBP1 PTCHD1 PTGDS PTGFR PTGFRN PTGIS PTGS2 PTHLH PTK2 PTMA PTMS PTN PTP4A3 PTPN13 PTPN14 PTPN2 PTPRB PTPRC PTPRF PTPRM PTTG1IP PURB PXDC1 PXDN PXN RAB11A RAB13 RAB1A RAB23 RAB27A RAB30 RAB31 RABGAP1 RABGAP1L RAC1 RAC2 RALGAPA2 RAMP2 RAMP3 RAN RAP1A RAP1B RAPGEF5 RARG RARRES1 RASD1 RASL12 RASSF2 RASSF3 RBBP6 RBCK1 RBM25 RBMS1 RBPMS RBPMS2 RCAN2 RCN1 RCN3 RDH10 RDX RECQL RELA RERGL RESF1 REXO2 RGCC RGL1 RGMA RGS16 RGS2 RGS21 RGS5 RHOA RHOBTB3 RHOJ RHOQ RNASE1 RND3 RNF19B RNF213 RNF24 RNH1 ROBO4 ROCK1 ROCK2 RORA RORB RPL10 RPL10A RPL12 RPL13 RPL13A RPL15 RPL18 RPL18A RPL19 RPL21 RPL22 RPL23A RPL26 RPL27 RPL27A RPL28 RPL29 RPL3 RPL31 RPL32 RPL34 RPL35 RPL35A RPL36 RPL37 RPL37A RPL38 RPL39 RPL4 RPL41 RPL5 RPL6 RPL7 RPL7A RPL8 RPL9 RPLP0 RPLP1 RPLP2 RPN2 RPS11 RPS12 RPS13 RPS14 RPS15A RPS16 RPS18 RPS19 RPS21 RPS24 RPS25 RPS26 RPS27 RPS27A RPS29 RPS3 RPS3A RPS5 RPS6 RPS7 RPS8 RPS9 RPSA RRAS RSU1 RTN3 RUNX1T1 RYBP S100A10 S100A11 S100A13 S100A16 S100A4 S100A6 S1PR1 S1PR3 SAMD9L SAMHD1 SAT1 SBDS SBSPON SC5D SCARA3 SCARA5 SCARB2 SCCPDH SCD5 SCRN1 SCUBE2 SDC2 SDCBP SDCBP2 SEC14L1 SEC24D SEC31A SEC61B SELENOM SELENOW SEMA3C SEMA5A SEMA6A SEPTIN11 SEPTIN6 SEPTIN7 SEPTIN8 SEPTIN9 SERPINB1 SERPINB11 SERPINB9 SERPINE1 SERPINE2 SERPINF1 SERPING1 SERPINH1 SERTAD1 SESN3 SETBP1 SFPQ SFRP1 SFRP2 SFRP4 SFSWAP SGCA SGMS2 SH3BGR SH3BGRL SH3BGRL2 SH3BGRL3 SH3D19 SH3KBP1 SH3PXD2A SH3PXD2B SHANK3 SHC1 SHE SHFL SIRPA SIX1 SKIL SLC19A2 SLC1A5 SLC25A23 SLC25A25 SLC25A37 SLC25A39 SLC25A4 SLC25A5 SLC25A6 SLC29A1 SLC2A1 SLC2A3 SLC38A1 SLC39A14 SLC3A2 SLC40A1 SLC44A1 SLC44A2 SLC4A7 SLC7A2 SLCO3A1 SLFN11 SLFN5 SLIRP SLIT2 SLIT3 SLITRK4 SLPI SMAP2 SMC4 SMIM10 SMIM14 SMIM3 SMOC1 SMOC2 SMTN SNCG SNRK SNRPG SNTA1 SNX9 SOCS1 SOCS2 SOCS3 SOD2 SOD3 SORBS1 SORBS2 SORT1 SOX18 SOX4 SOX9 SP100 SP110 SPARC SPARCL1 SPATS2L SPCS3 SPEG SPINT2 SPOCK1 SPON1 SPON2 SPOP SPPL2A SPRY1 SPRY2 SPRYD3 SPTAN1 SPTBN1 SQSTM1 SRD5A2 SRF SRGAP1 SRGN SRPX SSC5D SSPN ST3GAL1 ST6GAL1 STAT1 STAT2 STAT3 STAT5A STC1 STEAP4 STING1 STK17B STMN1 STOM STXBP6 SULF1 SULF2 SUSD5 SVEP1 SVIL SWAP70 SYNE2 SYNM SYNPO SYNPO2 SYPL1 TACC1 TAF13 TAGLN TAGLN2 TAOK3 TAP1 TAP2 TAPBP TAPBPL TBC1D1 TBL1X TBX2 TBX3 TCEAL3 TCEAL4 TCF4 TCF7L1 TCF7L2 TEAD3 TEK TENT4B TENT5A TFAM TFG TFPI TGFB1I1 TGFB3 TGFBI TGFBR2 TGFBR3 TGM2 THBD THBS1 THBS2 THBS4 THRA THSD4 THY1 TIE1 TIMP1 TIMP2 TIMP3 TINAGL1 TIPARP TIPE1 TJP1 TLE1 TLN1 TLNRD1 TLR4 TM4SF1 TM4SF18 TMBIM1 TMED5 TMEM119 TMEM123 TMEM176A TMEM176B TMEM181 TMEM204 TMEM205 TMEM219 TMEM47 TMEM88 TMOD1 TMOD3 TMSB10 TMSB4X TMT1A TMX1 TNFAIP1 TNFAIP2 TNFAIP3 TNFAIP6 TNFRSF10B TNFSF10 TNFSF13B TNFSF14 TNIP1 TNS1 TNXB TOB1 TOB2 TOMM20 TOMM7 TP53INP2 TPM1 TPM2 TPM3 TPM4 TPP1 TPPP3 TPT1 TRAFD1 TRAM2 TRIB1 TRIB2 TRIM22 TRIM25 TRIM47 TRIM69 TRIM8 TRIP10 TSC22D1 TSC22D3 TSHZ2 TSKU TSPAN11 TSPAN14 TSPAN18 TSPAN5 TSPAN7 TSPYL2 TTLL7 TUBA1C TUBB TUBB4B TUBB6 TULP4 TXN TXN2 TXNIP UACA UAP1 UBA2 UBB UBC UBE2D3 UBE2H UBE2J1 UBE2K UBE2L6 UBE2S UBL3 UCHL1 UGCG UGDH UQCRB UQCRH UQCRQ USP53 USP8 UTRN VAMP3 VAMP5 VASN VASP VAT1 VCAM1 VCAN VCL VEGFA VEGFB VGLL3 VGLL4 VIT VMP1 VPS13D VWF WARS1 WDR1 WDR11 WFS1 WNK1 WTAP WWTR1 XAF1 XBP1 XG YBX1 YBX3 YWHAB YWHAH YWHAZ ZBED3 ZBTB20 ZBTB21 ZC3H12A ZC3H15 ZC3HAV1 ZDHHC9 ZEB2 ZFAND5 ZFHX3 ZFP36 ZFP36L1 ZFP36L2 ZFYVE21 ZMIZ1 ZNF106 ZNF267 ZNF385A ZNF423 ZNF664 ZNF703 ZNF704 ZNFX1 ZNHIT1 ZYX
